Gene lists read by software from the paper's tables and supplementary files (Rummagene). Names were converted to human gene symbols, whatever the organism studied; row order is not kept.

Genes (6): MMP10, MMP13, MMP2, MMP3, MMP9, TIMP1
Column: ijms-16-13141.pdf-3-Gene

Paper: PMC4490489
